Paper: PMC12098694
Source: Rummagene, which extracts columns of genes from supplementary tables. Genes are given as human symbols even where the study used another organism, and not in the table's order.

Column: 41467_2025_59789_MOESM1_ESM.pdf-4-CTM_Feature
Genes (18): FAU, PSMD1, RPS13, RPS15, RPS16, RPS17, RPS18, RPS19, RPS20, RPS21, RPS23, RPS24, RPS25, RPS26, RPS27, RPS28, RPS29, RPS5

Column: 41467_2025_59789_MOESM4_ESM.xlsx-Fig6f-Unnamed_0
Genes (6): IL13, IL1RN, IL3, IL5, IL6, TNF
